Paper: PMC4921949
Gene lists read by software from the paper's tables and supplementary files (Rummagene). Names were converted to human gene symbols, whatever the organism studied; row order is not kept.

Column: fcvm-03-00020.nxml--Unnamed_0; data_sheet_1.docx-1-
Caption: associated with arrhythmias, cardiomyopathies, and the related syndromes are presented in Tables 1 and **2**  Gene–condition strengths for selected arrhythmiasKCNH2KCNQ1SCN5ACASQ2RYR2CAV3KCNE1KCNE2CALM1CALM2CALM3TRDNKCNJ2CACNB2GPD1LCACNA1C
Genes (16): CACNA1C CACNB2 CALM1 CALM2 CALM3 CASQ2 CAV3 GPD1L KCNE1 KCNE2 KCNH2 KCNJ2 KCNQ1 RYR2 SCN5A TRDN

Column: data_sheet_1.docx-0-Unnamed_0
Caption: Click here for additional data file
Genes (45): ABCC9 ACTC1 ACTN2 ALMS1 BAG3 CAV3 CSRP3 DES DMD DSC2 DSG2 DSP ELAC2 EMD FHL1 FKRP FKTN GLA HCN4 JUP LAMP2 LMNA MTO1 MYBPC3 MYH7 MYL2 MYL3 PKP2 PLN PRKAG2 RAF1 RBM20 RYR2 SCN5A SDHA SGCD TCAP TMEM43 TNNC1 TNNI3 TNNT2 TPM1 TTN TTR VCL
